Paper: PMC9755241
Source: Rummagene, which extracts columns of genes from supplementary tables. Genes are given as human symbols even where the study used another organism, and not in the table's order.

Column: 41536_2022_272_MOESM2_ESM.pdf-2-Unnamed_0
Caption: The LKS improved significantly from 40.**1**  Supplementary Materials
Genes (40): CD44, ECM2, COL6A1, COL2A1, RUNX2, FN1, SOX5, ACAN, LAMB3, MATN2, ACTB, GAPDH, ESM1, ECRG4, SLC14A1, GDF5, CHI3L1, CSGALNACT1, COL11A2, GREM1, ADAMTS5, LUM, G0S2, BMP6, MMP3, ACKR4, CXCL6, COL1A1, SERPINF1, MMP13, PTGS2, MCAM, SNX19, MIA, ITGA10, MGP, COMP, CCN2, COL27A1, COL1A2

Column: 41536_2022_272_MOESM2_ESM.pdf-20-949289898169649410089; 41536_2022_272_MOESM2_ESM.pdf-21-Unnamed_0; 41536_2022_272_MOESM2_ESM.pdf-22-7; 41536_2022_272_MOESM2_ESM.pdf-23-Unnamed_0
Caption: The LKS improved significantly from 40.**1**  Supplementary Materials
Genes (34): PTGS2, FN1, SLC14A1, CHI3L1, TIMP1, ACTB, G0S2, MGP, CD44, MMP13, SOX9, ECM2, ESM1, TGFB1, COL1A1, MATN2, VEGFA, LUM, SOX6, MIA, ACKR4, COL1A2, SERPINF1, ITGA10, GREM1, COMP, ACAN, LAMB3, COL6A1, COL2A1, GDF5, SNX19, MMP3, COL27A1
